Source: Rummagene, which extracts columns of genes from supplementary tables. Genes are given as human symbols even where the study used another organism, and not in the table's order.

Genes (10): CCR7, CCR8, CD68, CD86, CTLA4, IL10, OCA2, STAT1, STAT5B, STAT6
Column: ijgm-15-1743.nxml--Gene_Markers
Caption: monocytes, neutrophils, TAMs, Th1, Th2, Treg, and T cell exhaustion to those in TIMER (**Table 3**)  Correlation Analysis Between SCNN1A and Marker Genes of Immune Cells in GEPIAPCD86CD11bCCR7CD68IL-10IFN-γ (IFNG)STAT1T-bet (TBX21)TNF-α (TNF)STAT6CCR8STAT5BTGF-β (TGFB1)CTLA4PD-1 (PDCD1)TIM-3 (HAVCR2)

Paper: PMC8865762
